Paper: PMC10236617 (part 1 of 2)
Source: Rummagene, which extracts columns of genes from supplementary tables. Genes are given as human symbols even where the study used another organism, and not in the table's order.

Column: CAS-114-2596.pdf-4-p53
Genes (5): ASCL1 GAPDH NEUROD1 POU2F3 YAP1

Column: CAS-114-2596.pdf-7-BHLHA15
Genes (7): ARID1A ASCL1 CASZ1 HOXB3 MEF2D MNX1 ZNF580

Column: CAS-114-2596.pdf-7-DMAP1
Genes (7): ATF3 CREB3L1 CUX1 HOXB4 MLXIP NR4A2 ZNF581

Column: CAS-114-2596.pdf-7-E2F4
Genes (7): ATOH8 ELF4 HOXB5 MYT1 PCBP1 TCF20 ZNF837

Column: CAS-114-2596.pdf-7-ELF3
Genes (6): CEBPD FOXA1 HOXB6 NCOR2 RFX2 ZKSCAN1

Column: CAS-114-2596.pdf-7-FOXJ1
Genes (5): E2F1 FOXA2 HOXB7 PHB2 SKI

Column: CAS-114-2596.pdf-7-FOXO6
Genes (5): EPAS1 HES1 HOXB8 SOX13 SREBF1

Column: CAS-114-2596.pdf-7-HSF4
Genes (5): ETS2 HOXA3 HOXD10 TONSL ZC3H4

Column: CAS-114-2596.pdf-7-ID2
Genes (5): FEV HOXA7 HOXD11 ZBTB16 ZFHX3

Column: CAS-114-2596.pdf-7-ID3
Genes (5): FOXP4 HOXA9 JUN ZC3H12A ZNF710

Column: CAS-114-2596.pdf-7-INSM1
Genes (5): HOXA10 JUNB KLF9 ZC3H3 ZNF775

Column: CAS-114-2596-s001.xlsx-S2-Unnamed_1
Caption: were used for analysis. Detailed information regarding the cell lines is provided in Table **S1**  Tables S1  Click here for additional data file
Genes (8): ASCL1 AURKA CDC25B CLDN4 ELF3 GAPDH ITGB6 YWHAB

Column: CAS-114-2596-s001.xlsx-S4-Unnamed_1
Caption: were used for analysis. Detailed information regarding the cell lines is provided in Table **S1**  Tables S1  Click here for additional data file
Genes (94): ASCL1 ASCL2 ATF2 ATF3 BHLHA15 CDX1 CDX2 CDX4 CREB1 CREB5 EHF ELF1 ELF2 ELF3 ELF4 ELF5 ELK4 ERF ERG ETS1 ETV1 ETV2 ETV4 ETV5 ETV6 ETV7 FEV FIGLA FLI1 FOS FOXA1 FOXA2 FOXA3 FOXB1 FOXC1 FOXC2 FOXD1 FOXD2 FOXE1 FOXF1 FOXF2 FOXG1 FOXI1 FOXJ2 FOXJ3 FOXK1 FOXK2 FOXL1 FOXL2 FOXN3 FOXO1 FOXO3 FOXO4 FOXO6 FOXP1 FOXP2 FOXP3 GABPA HOXA10 HOXA13 HOXA9 HOXB13 HOXB9 HOXC10 HOXC12 HOXC9 HOXD10 HOXD12 HOXD13 HOXD9 IKZF3 JDP2 JUNB MSC MYF5 MYOD1 MYOG NHLH2 PKNOX1 PKNOX2 PTF1A RBPJL SCRT2 SNAI1 SNAI2 SNAI3 TCF12 TCF3 TCF4 TGIF1 TGIF2 TGIF2LX ZBTB7A ZEB1

Column: CAS-114-2596-s001.xlsx-S4-Unnamed_2
Caption: were used for analysis. Detailed information regarding the cell lines is provided in Table **S1**  Tables S1  Click here for additional data file
Genes (51): ASCL1 ASCL2 BHLHE22 EHF ELF1 ELF3 ERG ETS1 ETV1 ETV4 FEV FLI1 FOXA1 FOXA2 FOXA3 FOXD2 FOXE1 FOXF1 FOXI1 FOXK2 FOXL1 FOXO1 FOXO3 FOXO4 FOXO6 FOXP1 FOXP3 GABPA HNF1A IKZF1 IKZF3 LEF1 MYOD1 MYOG NFIC NFIX NHLH1 NHLH2 PTF1A RBPJL SIX1 SIX2 SNAI1 SNAI2 SNAI3 TCF12 TCF3 TCF4 TCF7 TCF7L2 ZEB1

Column: CAS-114-2596-s001.xlsx-S4-Unnamed_3
Caption: were used for analysis. Detailed information regarding the cell lines is provided in Table **S1**  Tables S1  Click here for additional data file
Genes (49): ASCL1 ASCL2 CTCF FIGLA FOXA1 FOXA2 FOXA3 FOXB1 FOXC1 FOXC2 FOXD1 FOXD2 FOXE1 FOXF1 FOXF2 FOXG1 FOXI1 FOXJ2 FOXJ3 FOXK1 FOXK2 FOXL1 FOXL2 FOXN3 FOXO1 FOXO3 FOXO4 FOXO6 FOXP1 FOXP2 FOXP3 HNF1A HNF1B MYOD1 NKX2-1 NKX2-3 NKX2-4 NKX2-8 PAX1 PTF1A RBPJL SNAI1 SNAI2 SNAI3 SRY TCF12 TCF3 TCF4 ZEB1

Column: CAS-114-2596-s001.xlsx-S5-Unnamed_1
Caption: were used for analysis. Detailed information regarding the cell lines is provided in Table **S1**  Tables S1  Click here for additional data file
Genes (662): AACS ABHD11 ABHD17A ABHD2 ABR ACAP3 ACD ACTL10 ADAMTSL2 ADAP1 ADGRG1 ADORA2A AGAP1 AGAP3 AGT AGXT AHDC1 AJM1 AKT1S1 ALLC ALPK3 AMACR ANAPC2 ANKMY1 ANKRD13D ANKRD23 ANKRD39 ANXA11 APOLD1 ARAP1 ARHGAP4 ARHGEF10L ARHGEF4 ARRDC1 ARTN ASB2 ASCL1 ATF4 ATN1 ATP1B1 ATP2A3 ATP6V0D1 BAIAP2 BANP BBC3 BCAM BCAN BCAR1 BCL2L1 BCL9 BCL9L BCOR BCR BHLHA15 BLACAT1 BRD2 BRI3 BSND BTBD19 BTBD2 C12orf57 C14orf132 C16orf86 C20orf144 C8G C8orf82 CA11 CACNA1H CAMK2B CAMK2N1 CAPN9 CARD10 CARM1 CARMIL2 CASD1 CASZ1 CBFA2T3 CCDC106 CCDC24 CCDC28B CCDC33 CCDC85C CCDC88C CCNJL CD151 CD9 CDC42BPG CDCA7L CDH1 CDH22 CDK18 CDKN1B CDKN2C CEACAM3 CEACAM6 CEP72 CERK CFAP61 CFAP92 CHD4 CHGA CHMP2A CHST12 CIMIP2A CIMIP2C CIMIP5 CIRBP CKB CKS1B CLDN4 CLK3 CMIP CNKSR3 CNPY4 COBL COQ8A CPA1 CPNE2 CRABP2 CRACDL CRACR2B CREB3L1 CRIP1 CRIP2 CRMP1 CROCC2 CRYBA2 CTBP2 CUEDC1 CUX1 CXXC5 CYSRT1 DBNDD2 DBP DCAF7 DCDC2B DCPS DDC DDR1 DLG5 DLGAP4 DLL1 DLL4 DMAP1 DNAJB12 DNAJC4 DTX1 DUSP1 DUSP28 DUSP4 DUSP8 DYNC2I2 DYNLRB1 DYNLT4 DYRK1B E2F4 EDF1 EEF1D EEIG1 EEPD1 EFCC1 EFHD2 EFNA1 EHD1 EHMT1 EIF3I ELF3 ELF4 ELMO3 EMG1 ENKD1 EPHA2 EPHB3 ERCC1 ERF ESYT1 ETF1 EXOC3L1 FAAP20 FAIM2 FAM163B FAM174B FAM174C FAM178B FANCA FASTK FASTKD5 FBLN2 FBXL16 FBXL8 FBXW5 FIBCD1 FIZ1 FKBP2 FLNB FOSB FOXA1 FOXA2 FOXJ1 FOXO6 FREY1 FRY GALE GET4 GFUS GINS2 GJC2 GLB1L GNAI2 GNAZ GNB1L GNG4 GOLGA7B GPR153 GPR20 GPR3 GPRC5C GPT GPT2 GRAMD4 GRK2 GSE1 GSK3A GSN GTF2IRD1 GUK1 HDAC10 HDGF HES1 HES6 HHIPL1 HID1 HIP1R HIPK2 HLA-DMA HM13 HNRNPL HOXA10 HOXA11 HOXA13 HOXA3 HOXA5 HOXA7 HOXA9 HOXB3 HOXB4 HOXB5 HOXB6 HOXB7 HOXB8 HOXD10 HOXD11 HOXD3 HOXD8 HOXD9 HS1BP3 HS3ST6 HSD11B2 HSF4 HSPB1 HSPG2 IBA57 ICA1 ID1 ID2 ID3 IDH2 IER5L IGF2BP3 IGSF21 IL34 INSM1 IPO13 IQANK1 IQCC IQSEC1 IRF2BP2 IRF2BPL ISYNA1 JAG2 JMJD8 JPT2 JUN KAZALD1 KCND3 KCNF1 KCNH2 KCNH6 KCNK3 KDM6B KIAA2013 KIF21B KIF22 KIF26B KLF16 KLF4 KLF9 KLHDC7A KRT18 KRT7 KRT8 KRT80 KRT86 KYAT1 LAMA5 LCN12 LDB3 LDLRAP1 LEMD1 LFNG LGALS8 LIMS1 LMNA LOC107984638 LOXL1 LRFN2 LRRC14 LRRC24 LRRC8A LRRFIP1 LSR LTBR LYPLA2 LZTS3 MAB21L4 MAFA MAMDC4 MAP1LC3A MAP2K3 MAP3K2 MAP7D1 MAPK11 MAPK12 MAPK15 MAPK8IP1 MAPK8IP3 MARCHF6 MARF1 MATCAP1 MAZ MBLAC1 MCF2L MED29 MEF2D MEGF11 MEPCE METTL27 MFNG MGAT4A MGRN1 MIDN MKNK2 MLPH MLXIP MMP26 MNX1 MPG MRPL24 MSRB1 MST1R MTCL2 MTSS2 MUC12 MUC17 MVP MYBBP1A MYMK MYT1 NAA10 NACC2 NADK NAIF1 NAV2 NCOR2 NDOR1 NDRG1 NDST1 NECAB3 NELFB NES NEURL1 NFASC NHERF2 NHSL3 NIBAN2 NLRC5 NOL3 NOL4L NR2F2 NR4A2 NRARP NRCAM NSUN2 NTHL1 NUAK1 NUAK2 NUDT14 NUDT22 NYAP1 OR51C1 OR51E2 OTOF OTULINL PAGR1 PAH PARD6A PAX5 PBXIP1 PCBP1 PDLIM4 PEDS1 PEDS1-UBE2V1 PEMT PER2 PHACTR3 PHB2 PHF19 PHF2 PHPT1 PIGT PIM3 PITPNM2 PKDCC PLB1 PLCB3 PLEC PLEKHG2 PLEKHG5 PLEKHG6 PLK3 PLXNB2 PLXND1 PNKP PNPLA2 POLR2L POLR3K POMGNT1 PPL PPP1R14B PPP1R16A PPP1R35 PPP1R37 PPP6R1 PRCC PRMT7 PROC PRPF6 PRR18 PRRT2 PSD4 PTGES2 PTMA PTOV1 PTP4A3 PTPA PTPN6 PTPRA PUSL1 PWWP2B PXN PYCR3 PYGO2 RAB11FIP1 RAB26 RAB40C RAI1 RALGDS RANBP3 RAP1GAP RAPGEF5 RASAL1 RASD1 RBM20 RECQL4 REPIN1 RET RETREG1 RFLNA RFX2 RGS3 RHBDF1 RHBDL1 RHOF RHOT2 RINL RNF208 RNPEPL1 RPL18 RPL41 RPS19BP1 RPS5 RRBP1 RTL10 RTN4 S100A2 S100A3 S100A4 S100A5 S100A6 SACK1E SACK1F SACK1H SAE1 SAMD10 SCNN1A SDC3 SDC4 SEC14L5 SEMA3B SEMA4C SEPTIN9 SERTAD1 SERTAD3 SETD1B SFN SH2B2 SH3BP4 SH3PXD2A SHC1 SHISA5 SKI SLC12A7 SLC25A25 SLC29A3 SLC2A1 SLC33A2 SLC34A3 SLC35H1 SLC37A1 SLC4A11 SLC50A1 SLC7A5 SLC9A1 SLCO3A1 SMPD3 SNED1 SNRNP25 SOX13 SPACA4 SPHK2 SPIRE2 SPNS2 SPTBN1 SRCIN1 SRD5A1 SREBF1 SRRM3 SSBP4 SSNA1 SSTR5 ST3GAL4 STARD10 STARD13 STEAP3 STK16 STK40 STPG3 STUB1 SUN1 SYT13 SYT7 TAF6 TAGLN2 TBC1D17 TBC1D22A TBC1D8 TBXAS1 TCF20 TECPR1 TEDC1 TENT4A TENT5C TFEB TGM3 TIGD5 TIMM29 TLDC2 TMCC2 TMEM176A TMEM176B TMEM203 TMEM204 TMEM234 TMEM250 TMEM61 TMEM63A TMEM63C TMUB1 TNFRSF1A TNR TNRC18 TNS3 TONSL TP53TG5 TPRN TRADD TRAF7 TRAPPC3 TRAPPC9 TREX1 TRIB1 TRIM28 TRIM8 TRMT61A TRPT1 TSC2 TSC22D4 TSPAN1 TSPAN4 TSPAN9 TTC23L TTC6 TUBA4A TUBB2A TUBB4B TUBGCP6 TXNRD2 U2AF2 UBALD1 UBE2M UBE2QL1 UBE2V1 UBOX5 UQCC2 USF2 USP22 VAC14 VARS1 VAV2 VEGFA VEGFB VPS18 VPS28 VSIG8 VWA7 WDR24 WNK2 YIPF2 YWHAG ZBTB16 ZBTB7A ZC3H10 ZC3H12A ZC3H3 ZC3H4 ZCWPW1 ZDHHC18 ZFHX3 ZFP36 ZFPM1 ZKSCAN1 ZMIZ1 ZMYND8 ZNF512B ZNF524 ZNF580 ZNF581 ZNF710 ZNF775 ZNF837 ZNF865 ZP3

Column: CAS-114-2596-s001.xlsx-S5-Unnamed_2
Caption: were used for analysis. Detailed information regarding the cell lines is provided in Table **S1**  Tables S1  Click here for additional data file
Genes (1488): ABCA2 ABCB8 ABCB9 ABCC8 ABHD11 ABHD12 ABHD14A ABHD14A-ACY1 ABHD14B ABHD15 ABR ACAP3 ACBD4 ACD ACHE ACOT11 ACOT7 ACSL1 ACTG1 ACTL10 ACTR3C ACY1 ADAM15 ADAMTSL4 ADGRB1 ADGRG1 ADGRG3 ADIRF AFAP1L2 AGAP1 AGAP3 AGFG2 AGT AHDC1 AIFM2 AIRE AJUBA AKAP1 ALDH1B1 ALDH3A1 ALDH3B1 ALDOA ALKBH5 ALPL ALYREF ANAPC11 ANAPC2 ANKMY1 ANKRD13B ANKRD13D ANKRD23 ANKRD39 ANKRD65 ANP32B ANTKMT ANXA11 ANXA9 AP1S1 AP2A2 AP4M1 APLP2 APOLD1 APOM ARAP1 ARC ARF1 ARHGAP23 ARHGEF2 ARHGEF4 ARHGEF40 ARID1A ARID1B ARL16 ARL6IP4 ARL8A ARPC5L ARRDC1 ARTN ASIC3 ASIC4 ASPH ASPSCR1 ATAD2 ATF3 ATG16L2 ATG9B ATOH8 ATP11A ATP1B1 ATP5F1D ATP6V0B ATP6V0D1 ATRAID ATRIP ATXN7L3 AZIN1 B3GAT1 B3GAT3 B3GNT7 B3GNT9 B4GALT2 B4GALT3 BAALC BAD BAG6 BAHCC1 BAIAP2 BAIAP3 BAK1 BARX1 BAX BBC3 BCAR1 BCL2L1 BCL7A BCL7C BCL9 BCL9L BCOR BDH1 BEGAIN BEST1 BFSP1 BHLHA15 BHLHE40 BICD2 BICDL2 BICRA BLACAT1 BLCAP BLK BLOC1S4 BRAT1 BRD2 BRI3 BSND BTBD19 C10orf95 C14orf93 C16orf86 C1QTNF5 C1orf198 C1orf35 C1orf56 C20orf144 C2CD2L C6orf47 C8orf82 CABIN1 CABLES2 CABP4 CACNA1G CAD CALM2 CAMK2B CAMK2N1 CAMSAP1 CAP1 CAPG CAPN10 CAPN15 CAPN2 CAPN9 CARD9 CARMIL2 CARMIL3 CARNS1 CARS1 CASD1 CASZ1 CATSPERZ CBARP CBLN3 CBX2 CBX4 CBX8 CCDC106 CCDC12 CCDC137 CCDC24 CCDC30 CCDC33 CCDC51 CCDC57 CCDC78 CCDC85B CCDC85C CCDC88C CCN4 CCNE2 CCNJL CCR7 CCT6A CD151 CD81 CD9 CD93 CDC20 CDC25B CDC42BPG CDC42SE1 CDH16 CDK5 CDKN1B CDKN1C CDKN2AIP CDKN2C CDON CEBPB CEBPD CELF4 CELSR1 CELSR2 CEND1 CENPB CENPX CEP164 CERK CERS2 CES2 CFAP410 CFAP97 CFL1 CHCHD4 CHCHD6 CHD7 CHGA CHID1 CHMP4B CHPF CHRM4 CHST15 CIAO2B CIAO3 CIITA CIMIP2A CIMIP2C CIRBP CISD3 CISH CITED4 CKS1B CLCF1 CLDN15 CLDN4 CLDN6 CLDN9 CLEC16A CLIC1 CLP1 CLSTN1 CLVS1 CMTM7 CNIH2 CNIH3 CNKSR3 CNOT12 CNPY4 COBL COL11A2 COL22A1 COL4A2 COMP COPS5 COPS6 CORO1B COTL1 COX20 COXFA4L2 CPA1 CPLX2 CPNE2 CPNE6 CPTP CRABP2 CRACR2B CRB2 CREB3 CREB3L4 CRIP1 CRIP2 CRTC1 CRTC2 CRYBA2 CSGALNACT2 CSNK1D CSNK2B CSPP1 CSRNP1 CSRP1 CTBP2 CTF1 CTHRC1 CTNNBIP1 CTRB1 CTRL CTSB CTSW CUEDC1 CUX1 CXXC5 CYB561 CYB561D2 CYB5D1 CYRIB CYSRT1 DAB2IP DAGLA DALRD3 DBN1 DBNDD1 DCST1 DCST2 DCXR DDIT4 DEDD DENND4B DEPP1 DEXI DGKD DGKZ DISP3 DLG5 DLGAP4 DLK1 DLL1 DMAP1 DNAI4 DNAJB12 DNAJC4 DNLZ DNMT3A DOC2A DPAGT1 DPH2 DPM2 DPM3 DRC4 DRC8 DSTN DUSP28 DUSP5 DUSP6 DUSP7 DVL1 DYNLT1 DYNLT4 E2F1 E2F4 ECE1 EDN2 EEF1D EEIG1 EEPD1 EFEMP2 EFNA1 EFNA2 EFNA3 EFNA4 EGFR EHBP1L1 EHD1 EHMT1 EIF3B EIF6 ELF3 ELF4 ELL ELMO3 ELOVL1 EMG1 EML3 EMP2 ENKD1 ENO1 ENOPH1 ENTPD2 EPAS1 EPB41 EPHA2 EPHB3 EPN1 EPN3 ERBB2 ERFE ESRRA ETS2 ETV4 EXOC3L1 EXOSC4 EXT1 EZH2 FADS1 FADS2 FAF1 FAM167A FAM174B FAM174C FAM178B FAM89B FASTK FAU FBXL16 FBXL8 FBXO24 FEN1 FEV FGFR3 FHDC1 FHL3 FIBP FIS1 FKBP2 FLAD1 FLNB FLRT1 FOS FOSL1 FOSL2 FOXA1 FOXA2 FOXC1 FOXG1 FOXH1 FOXJ1 FOXJ3 FOXO6 FOXP4 FOXRED2 FRAT1 FRAT2 FREY1 FRMD1 FSCN2 FTH1 FTL FUT7 FXYD4 FZD1 GABPB2 GADD45A GADD45G GALNT2 GATA2 GATAD2B GATD1 GBA2 GBGT1 GCK GDF15 GFER GFUS GGA3 GGT6 GIT1 GJC2 GJD3 GLB1L2 GLI4 GMDS GMPPA GNA12 GNAI2 GNAO1 GNB1 GNB1L GNG4 GNPTG GOLGA7B GPAA1 GPANK1 GPC1 GPR137 GPR153 GPR20 GPR35 GPR37L1 GPR62 GPRC5C GPSM1 GPT GPT2 GRAMD1B GRAMD4 GRB7 GREP1 GRHL2 GRIN1 GRINA GRK2 GRK6 GRM4 GSDMD GSE1 GSN GTF2IRD1 GUK1 H2AC11 H2AC12 H2AX H2BC11 H2BC12 H4C9 H6PD HAGHL HAS2 HCFC1 HCFC1R1 HDAC10 HDAC4 HDAC7 HDGF HES1 HES3 HES5 HEXIM2 HEY1 HGH1 HGS HHIPL1 HILPDA HIPK2 HIRIP3 HIVEP3 HLA-DMA HMBS HMGA1 HNRNPDL HNRNPF HNRNPK HNRNPU HOOK2 HOXA10 HOXA3 HOXA7 HOXA9 HOXB2 HOXB3 HOXB4 HOXB5 HOXB6 HOXB7 HOXB8 HOXB9 HOXD10 HOXD11 HOXD12 HPCAL1 HS1BP3 HS6ST1 HSD11B2 HSD17B8 HSF4 HSPB1 HSPG2 HYAL2 IBA57 ICMT ID2 ID3 IDH2 IDH3G IER5 IER5L IGF2 IGF2BP3 IGFBPL1 IGSF9 IGSF9B ILK IMP3 IMPDH1 IMPDH2 INF2 INHA INO80E INPP5A INS INS-IGF2 INSM1 INTS11 IP6K3 IPO13 IQANK1 IQCE IQSEC1 IRAG1 IRF2BP2 IRF2BPL IRS2 ISG20L2 ISYNA1 ITPKB JADE1 JADE2 JAG2 JAK1 JMJD8 JTB JUN JUNB KAT8 KAZALD1 KCMF1 KCNA2 KCNF1 KCNH2 KCNIP3 KCNJ11 KCNK3 KCNK4 KCNK7 KCNK9 KCNMA1 KCNQ3 KCNQ4 KDM6B KHNYN KIAA0232 KIF21B KIF26B KIFC2 KLC2 KLF10 KLF13 KLF3 KLF5 KLF9 KLHDC8A KLHL22 KLHL26 KLHL30 KMT2E KREMEN2 KRT13 KRT15 KRT18 KRT19 KRT23 KRT36 KRT7 KRT8 KRT80 KRT86 KSR1 LAD1 LAMA5 LAMB2 LAMC1 LAMTOR2 LANCL2 LAPTM4B LARGE2 LBX2 LCAT LDB1 LDB3 LEKR1 LEMD1 LEMD2 LENEP LETM1 LFNG LGALS3 LGALS8 LIMD2 LITAF LMNA LMTK1 LOC107984638 LOC112694756 LPCAT1 LRATD2 LRCH4 LRFN2 LRFN4 LRP1 LRP8 LRRC10B LRRC14 LRRC24 LRRC25 LRRC26 LRRC41 LRRC45 LRRC61 LRRK1 LSM10 LSM14B LSMEM2 LTBP3 LTBR LTC4S LURAP1 LY6G5B LY6G5C LZTS2 MACC1 MACF1 MAD1L1 MAFF MAFG MAGEF1 MAL2 MAN1B1 MANF MAP2K3 MAP3K11 MAP7D1 MAPK11 MAPK12 MAPK15 MAPK8IP1 MAPKAPK3 MATCAP1 MATN2 MBLAC1 MBP MBTPS1 MCF2L MCFD2 MCL1 MCM2 MCM4 MCM7 MCRIP2 MDH2 MDK MEAK7 MED15 MED22 MED24 MED8 MEF2D MEGF11 MELTF MEPCE METRN METTL25B METTL26 MEX3A MFN2 MFRP MGAT4B MGLL MGRN1 MICAL2 MIDN MIER1 MIF4GD MKNK2 MLLT11 MLLT6 MLPH MLXIP MMP24OS MMRN2 MNT MNX1 MOGAT3 MORN1 MPG MRM2 MROH1 MROH6 MRPL12 MRPL15 MRPL24 MRPL33 MRPL49 MRPL55 MRPS23 MRPS7 MSANTD1 MSH5 MSI2 MSL1 MSL2 MSMP MSRA MTA1 MTA2 MTDH MTERF3 MTSS1 MTSS2 MTX1 MUC1 MUS81 MYBBP1A MYC MYH9 MYO10 MYO15A MYO18A MYO1G MYOF MYRF MYT1 NAA38 NACC2 NADK NAP1L4 NAPRT NAT16 NAT9 NAV1 NAV2 NBEAL2 NCALD NCOA2 NCOR2 NDOR1 NDRG1 NDUFAF3 NDUFAF6 NDUFB10 NDUFS8 NECAB3 NECTIN1 NEK6 NEK8 NELFB NENF NFE2L2 NFIC NFKBIA NHERF1 NHERF2 NHLRC4 NHSL3 NIBAN2 NIFK NIT1 NKD1 NKX2-1 NLRC5 NMT1 NNAT NOL3 NOS3 NOXO1 NPB NPDC1 NPRL2 NPW NR1D1 NR4A2 NRDC NRL NRP2 NSD2 NSMAF NTAQ1 NTHL1 NTMT1 NTN3 NUAK2 NUDT1 NUDT14 NUDT22 NUP210 NXPH4 OBSL1 OGFOD2 ONECUT2 OPLAH OPN4 OPRD1 OSR2 OTOF OXLD1 P2RX3 P3R3URF P3R3URF-PIK3R3 P4HTM PACC1 PACSIN2 PALD1 PANK4 PAQR4 PARD6A PARP10 PATJ PAXIP1 PBX1 PBXIP1 PC PCBP1 PCBP4 PCDH1 PCGF1 PCGF2 PCK2 PCMTD1 PCNX3 PCYT2 PDCD4 PDE7A PDLIM1 PDLIM7 PDXK PDZD7 PEDS1 PEDS1-UBE2V1 PEMT PERCC1 PEX10 PEX16 PFDN2 PFKL PGAP3 PHACTR3 PHB2 PHC2 PHF19 PHF2 PHF21A PHLDA2 PHLDA3 PHLDB1 PIDD1 PIEZO1 PIGQ PIK3R3 PIM3 PIP5KL1 PKMYT1 PKP1 PLA2G6 PLB1 PLCB3 PLCD3 PLCH2 PLEC PLEKHA7 PLEKHG5 PLK3 PLOD1 PLOD3 PLPP3 PLXNA1 PLXNA2 PLXNB1 PLXNB2 PLXNB3 PLXND1 PMAIP1 PMVK PNMT PNPLA2 PODN POLR2L POLR3K POMGNT1 POU2AF1 POU2AF2 POU2AF3 PPCDC PPCS PPFIBP2 PPIA PPIH PPL PPOX PPP1CA PPP1R14B PPP1R16A PPP1R1B PPP1R35 PPP2R2C PPP4C PPT1 PRCC PRDM10 PRDM11 PRDX2 PRDX5 PRF1 PRKAR1A PRKCD PRKCH PRKDC PRMT2IP PRMT7 PROCA1 PROM2 PROX1 PRR35 PRR7 PRRC2A PRSS36 PRSS8 PRUNE2 PSMA7 PSMB10 PSMB3 PSMD5 PSMG3 PSMG4 PSPH PSRC1 PTCH1 PTDSS1 PTK2 PTMA PTP4A3 PTPA PTPN3 PTPN6 PTPN7 PTPRA PTPRCAP PTPRF PTPRJ PUSL1 PWWP2B PYCR1 PYCR3 PYGO2 PYROXD2 QARS1 QRICH1 RAB11FIP5 RAB1B RAB20 RAB25 RAB26 RAB34 RAB37 RAB3B RAB40C RAC3 RAD9A RAI1 RALGDS RANBP9 RAP1GAP RAPGEF3 RARA RARRES2 RASD1 RASSF1 RASSF4 RBBP8NL RBM15B RBM20 RBM38 RCE1 RCOR2 RDH14 RECQL4 RELA RENBP REPIN1 RER1 RET RFT1 RFX2 RGP1 RGS12 RGS20 RGS3 RHBDF1 RHBDL1 RHOF RHOT2 RIMS2 RING1 RIPOR1 RLF RMI1 RNF151 RNF157 RNF187 RNF208 RNF225 RNF26 RNPEPL1 ROCK2 ROM1 RORC RP1L1 RPL10A RPL23A RPL29 RPL35 RPL3L RPL7A RPL8 RPLP2 RPS2 RPS21 RPS5 RPS6KB2 RRAD RREB1 RRP12 RRP8 RTL10 RXRA RXRB S100A11 S100A2 S100A3 S100A4 S100A5 S100A6 SACK1C SACK1H SAE1 SALL3 SAP25 SAPCD2 SBK1 SCAMP5 SCARB2 SCMH1 SCNN1A SCOC SCYL1 SDC1 SDC3 SDC4 SDR39U1 SEC14L5 SEMA3B SEMA3F SEMA4C SEPTIN1 SEPTIN9 SERPINE1 SERPINH1 SERTAD2 SETD1B SETDB1 SFXN3 SFXN5 SGSM2 SH2B2 SH2D6 SH3BP2 SH3BP4 SH3BP5L SH3TC1 SHB SHC1 SHISA5 SHISAL1 SHMT2 SIPA1 SIPA1L2 SIRT7 SKI SLBP SLC12A4 SLC12A9 SLC16A3 SLC1A7 SLC22A23 SLC25A10 SLC25A22 SLC25A51 SLC26A9 SLC2A1 SLC33A2 SLC34A3 SLC35D3 SLC38A12 SLC38A3 SLC39A1 SLC39A7 SLC45A4 SLC47A2 SLC48A1 SLC4A2 SLC50A1 SLC5A6 SLC67A1 SLC68A1 SLC6A6 SLC6A9 SLC7A5 SLC9A1 SMAD7 SMIM29 SMPD3 SNCG SNN SNRNP25 SNTB1 SNX33 SNX8 SOX13 SOX4 SPATA20 SPEF1 SPEG SPEGNB SPEN SPIDR SPMIP3 SPNS2 SPRED2 SPRY1 SPRY2 SPRY4 SPSB1 SQSTM1 SRCIN1 SREBF1 SRP9 SRPK3 SRRM3 SRRT SS18L1 SSBP3 SSBP4 SSNA1 SSR4 SSRP1 ST14 ST18 ST3GAL4 ST3GAL5 ST6GALNAC4 ST6GALNAC6 STARD10 STARD3 STC2 STK11 STK3 STK40 STKLD1 STPG3 STRA6 STRADA STUB1 STXBP1 STYXL1 SUN1 SURF1 SURF2 SURF4 SURF6 SUSD2 SYNC SYNGR3 SYNJ2 SYT7 SYTL3 SYVN1 SZT2 TACC2 TACC3 TAF10 TAF6 TAGLN2 TAOK2 TAS1R3 TBC1D10C TBC1D22A TBC1D24 TBL1XR1 TBL3 TBX3 TBX6 TCAP TCIRG1 TEAD1 TEAD3 TECPR1 TEDC1 TEDC2 TENM4 TENT4A TET3 TEX44 TGIF1 TGS1 TH THBS3 THEM6 THOC6 THRA THSD8 TIGD5 TJP2 TKT TLCD1 TLCD3B TLE2 TLE5 TLN1 TM2D1 TM4SF1 TM7SF2 TMA7 TMC5 TMCC2 TMEM115 TMEM129 TMEM134 TMEM151A TMEM181 TMEM184A TMEM187 TMEM198 TMEM203 TMEM210 TMEM250 TMEM253 TMEM258 TMEM278 TMEM43 TMEM61 TMEM63A TMEM68 TMEM88 TMSB10 TMUB1 TMUB2 TNFRSF12A TNK2 TNNI1 TNNT2 TNRC18 TNS3 TONSL TOX TOX2 TP53I11 TP53I13 TP53INP1 TPD52 TPP1 TPRA1 TPRN TRABD2A TRABD2B TRADD TRAF7 TRAK1 TRAPPC3 TREX1 TRIB1 TRIM47 TRIM8 TRIP6 TRMT112 TRPT1 TSC2 TSC22D1 TSN TSNARE1 TSPAN1 TSPAN14 TSPAN18 TSPAN4 TSPAN9 TSPYL5 TSR3 TSSC4 TTC39A TTC39C TTC6 TTC7A TTLL10 TUBB4B TUBGCP6 TUSC2 TUT1 TXN2 TXNIP TXNRD2 TYSND1 U2AF2 UAP1L1 UBAC1 UBALD1 UBALD2 UBE2I UBE2QL1 UBQLN4 UBTF UCK2 UFC1 UFSP1 UMODL1 UNC5A UNC93B1 UNKL UQCC1 UQCC2 UQCC4 UQCRH USP1 USP19 USP2 USP21 USP24 UTP11 VAC14 VASN VAV2 VEGFA VEGFB VGF VOPP1 VPS28 VPS37C VSIG8 VWA1 VWA2 VXN WDR24 WDR26 WDR38 WDR6 WDR90 WEE1 WFIKKN1 WFS1 WWC1 YBX1 YIF1A YKT6 YPEL3 YWHAG YWHAZ YY1 ZBED8L ZBTB1 ZBTB16 ZBTB25 ZBTB38 ZBTB7B ZBTB7C ZC3H12A ZC3H3 ZC3H4 ZCCHC14 ZCCHC2 ZCCHC24 ZCWPW1 ZDHHC5 ZFAT ZFHX3 ZFP36L1 ZFP36L2 ZFTRAF1 ZMIZ1 ZMIZ2 ZMYND10 ZMYND12 ZMYND8 ZNF212 ZNF219 ZNF282 ZNF3 ZNF34 ZNF398 ZNF444 ZNF467 ZNF48 ZNF496 ZNF503 ZNF517 ZNF532 ZNF580 ZNF581 ZNF584 ZNF598 ZNF623 ZNF655 ZNF672 ZNF692 ZNF696 ZNF706 ZNF710 ZNF771 ZNF775 ZNF787 ZNF837 ZNHIT1 ZNHIT2 ZNRD2 ZP3

Column: CAS-114-2596-s001.xlsx-S5-Unnamed_3
Caption: were used for analysis. Detailed information regarding the cell lines is provided in Table **S1**  Tables S1  Click here for additional data file
Genes (764): AACS ABCA4 ABCB8 ABCC3 ABCC8 ABHD11 ABHD12 ABHD16A ABLIM2 ABR ACE ACTG1 ACTL10 ACTN4 ADAMTSL2 ADCY7 ADGRB2 ADGRG1 ADGRG3 AGAP2 AGAP3 AGPAT2 AGT AGXT AHDC1 AHRR ALDH1A2 ALDH3A1 ALDH3B1 ALG12 ALPK3 AMIGO2 AMN1 ANK1 ANKRD23 ANKRD33 ANKRD39 ANKRD65 ANO9 ANXA11 ANXA13 AP4M1 APLP2 APOLD1 APOM AQP3 ARAP1 ARHGAP26 ARHGAP32 ARHGEF10L ARID1A ARL8A ARPC5L ARRB1 ARRDC2 ARTN ASB1 ASCL1 ASIC3 ASS1 ATF3 ATG101 ATG16L2 ATG9B ATN1 ATOH8 ATP5ME ATP6V0A4 ATP6V1F ATP8B1 ATXN7L3 AVIL B3GNT8 B3GNT9 B4GALNT3 BAALC BAG6 BCAN BCAR3 BCKDHA BCL2 BCL2L1 BCL9L BCOR BCR BHLHA15 BICRAL BIN1 BLACAT1 BMF BRD2 BRI3 BSND BTBD16 BTBD17 BTBD2 BTG2 C12orf57 C14orf132 C20orf144 C2orf68 C6orf47 C8G CABLES2 CABP4 CACNA1A CACNA1G CACNB3 CALML5 CAMK2B CAMKK1 CAPG CAPN12 CAPN5 CAPN9 CAPZB CARNS1 CBFA2T2 CBX4 CBX8 CCDC187 CCDC28B CCDC33 CCDC40 CCDC85C CCDC86 CCDC88C CCNJL CDC42BPG CDCA7L CDH1 CDHR2 CDK4 CDK5 CDK5RAP2 CDKN1C CDKN2C CEBPD CELF3 CERK CETP CGN CHIT1 CHMP4B CHRNA9 CIAO1 CIMIP2A CKAP4 CKB CKS1B CLDN4 CLIC1 CLK3 CLMB CLMN CLVS1 CNPY4 COBL COL16A1 COMP COPS6 CORO1B CPA1 CPLX2 CPNE2 CRACDL CRACR2A CREB3L1 CRELD2 CRIP1 CRIP2 CRMP1 CROCC2 CRTC1 CRYBA2 CSF1 CSF1R CSNK2B CTBP2 CTDSP2 CTRC CUEDC1 CUEDC2 CXXC5 CYB5D1 CYBC1 CYSRT1 DAGLA DCDC2B DDC DDIT4 DDX47 DGAT2 DIPK1A DIPK1B DLGAP4 DMAC2 DMAP1 DNAH17 DNAJB12 DNAJC4 DPM2 DPP3 DRC10 DSCAML1 DUSP1 DUSP10 DUSP8 E2F1 E2F4 EEIG1 EEPD1 EFCAB6 EFHD2 EGFL7 EHD1 EIF3I EIF6 ELF3 ELMO3 EMG1 ENDOU ENO2 EPAS1 EPHB2 EPN3 ERGIC1 ERLN ETNK2 ETS1 ETS2 EXOC3 EXOC3L1 EXOSC5 FAF1 FAM167A FAM174B FAM178B FAM222A FASTK FASTKD5 FBLIM1 FBLN7 FBXL15 FBXL8 FBXW5 FCHSD2 FEN1 FEV FGFR1 FIGNL2 FKBP2 FLNC FOXJ1 FOXO6 FOXP4 FREY1 FRMD8 FSCN2 FSTL4 FXYD2 FXYD6 G6PC3 GADD45A GADD45G GALNT10 GAPDH GARIN4 GBGT1 GINS2 GNAO1 GOLGA7B GPANK1 GPR142 GPR157 GPR37L1 GPRC5C GPRIN2 GRAMD4 GRIK5 GSE1 GSN GULP1 HDAC4 HDAC5 HDAC7 HERPUD1 HEXD HHIPL1 HIP1R HK3 HLA-DMA HNRNPF HOOK2 HPN HS1BP3 HS6ST1 HSF4 ICA1 ID2 ID3 IDH2 IER5L IFFO1 IGSF22 IGSF9 ILK IMP3 IMPA2 INF2 INHBB INPP5B INSM1 IP6K3 IPO13 IQANK1 IQCC IQGAP3 IRF1 IRF2BP2 IRF2BPL JADE2 JAG2 JUNB KCNA2 KCNAB2 KCNC4 KCNH2 KCNH6 KCNIP3 KCNJ11 KCNK5 KCNK9 KCNMA1 KCP KDM6B KIF19 KIF26B KLF3 KLHDC8A KLK10 KLK11 KLK12 KMT2E KRT18 KRT7 KRT8 KRT80 KRT86 KSR1 LAMA5 LARGE2 LCN10 LCN12 LCN6 LDHD LDLRAD1 LEFTY1 LEMD1 LEMD2 LETM1 LETM2 LIMK1 LMNA LMNTD1 LOC107984638 LPCAT1 LPCAT3 LRFN2 LRFN4 LRP5 LRP8 LRRC10B LRRC41 LRRN2 LSM10 LSM12 LTBR LY6G5B LY6G5C LZTS3 MAB21L4 MACC1 MACF1 MAL MAP3K2 MAP6 MAP7D1 MAPK15 MAPK8IP1 MARCHF10 MARCHF9 MATCAP1 MBLAC1 MBP MCM7 MED29 MEF2D MEGF11 MELTF METTL27 MGAT4A MGRN1 MICAL2 MICOS10 MKNK2 MLPH MLXIP MMAB MMP24OS MMP26 MPG MSANTD1 MSH5 MTA1 MTFR1L MVK MXD4 MYL5 MYMK MYO15B MYO18A MYO7A MYRF MYT1 NAA38 NACC2 NARF NAV1 NAV2 NCOR2 NDRG1 NDST1 NDUFS8 NECAB3 NECTIN1 NEK6 NELFB NENF NES NEURL1 NEURL1B NFASC NFKB2 NHSL3 NIBAN2 NKX2-1 NKX6-3 NLRC5 NOL3 NOL6 NOS3 NPC1L1 NPHP4 NR4A1 NRARP NRCAM NSD2 NSD3 NSG2 NUAK2 NUDT14 NUDT22 OR51C1 OR51E2 P3R3URF P3R3URF-PIK3R3 PACC1 PACSIN1 PAF1 PAH PAK1 PAX8 PBXIP1 PC PCDH1 PCED1B PCIF1 PDE2A PDE6B PDGFRB PELI3 PEMT PER2 PEX16 PGS1 PHACTR3 PHB2 PHC2 PHF19 PHF2 PHLDA2 PHLDB1 PIK3R3 PIM3 PIP5KL1 PITPNM2 PITX1 PKP1 PLCB3 PLEKHA6 PLEKHG2 PLEKHG3 PLEKHM2 PLPP3 PLXNA2 PLXNB2 PLXND1 PMVK PNPO POMGNT1 POR POU2AF1 POU2AF2 POU2AF3 PPIF PPP1CA PPP1R14B PPP6R1 PPP6R3 PRDM10 PRKDC PRMT8 PROC PROM2 PRR15L PRR5 PRR5-ARHGAP8 PRRC2A PSD PSD4 PTDSS2 PTGDR2 PTGES2 PTK2 PTMA PTP4A3 PTPA PTPN5 PTPN6 PTPRA PTPRCAP PTPRF PTPRM PWWP2B PYCR2 PYGO2 RAB11FIP1 RAB3B RAB5IF RAD9A RAI1 RALGDS RAP1GAP RAPGEF3 RAPGEF5 RASD1 RBCK1 RBM4B RCE1 RECQL5 REN REPIN1 RET RGS12 RHBDF1 RHOD RHOF RIIAD1 RINL RIPOR3 RNF181 RNF187 RNF208 RNF44 RPAP3 RPL26L1 RPL35 RPS16 RPS21 RPS6KB2 RPTOR RRP8 S100A2 S100A3 S100A4 S100A5 S100A6 SACK1C SACK1H SAE1 SAXO4 SCIN SCN1B SCNN1A SDC1 SDC3 SELENON SEMA3F SEMA4C SERPINH1 SETD1B SH2D6 SH3BP2 SH3BP4 SH3PXD2A SHB SHC1 SINHCAF SLA2 SLBP SLC12A7 SLC25A25 SLC25A34 SLC25A45 SLC25A48 SLC25A51 SLC29A3 SLC2A1 SLC34A3 SLC36A4 SLC38A1 SLC47A2 SLC48A1 SLC49A3 SLC4A11 SLC4A2 SLC67A1 SLC6A17 SLC6A3 SMAD7 SMCO4 SMIM41 SMIM5 SNRNP200 SNTA1 SNX33 SOX13 SPATA20 SPDEF SPMIP1 SPNS2 SPRYD3 SPSB1 SPTB SPTBN2 SRCIN1 SSH1 ST14 ST18 STARD10 STK40 STPG3 STRA6 STXBP1 SULT4A1 SUPT5H SYT13 SYT2 SYT7 TACC2 TACC3 TAF10 TAF6 TAGLN2 TBC1D10C TBC1D16 TBC1D22A TBC1D8 TCF20 TCIRG1 TCP11L2 TEAD1 TECPR1 TEDC1 TEX44 TGFB2 TMCC2 TMEM127 TMEM129 TMEM150A TMEM234 TMEM250 TMEM258 TMEM278 TMEM61 TMEM63A TMEM82 TMEM86A TMEM88 TMUB1 TMUB2 TNS1 TNS2 TNS3 TOX3 TP53I11 TPCN1 TPP1 TRADD TRAF5 TRAPPC3 TRAPPC9 TRIB3 TRIM8 TRMT61A TRPT1 TSKU TSPAN1 TSPAN11 TSPAN18 TSPAN31 TSPAN9 TTC39A TTC7A TUBB4B TUFT1 UBALD1 UBE2I UBE2V1 UBE3B UBL4B UBOX5 UBTF UCP2 UCP3 UNC5A UNC93B1 UQCC1 UQCC2 UQCRH USP39 VAMP5 VAMP8 VAV2 VDR VEGFA VEGFB VWA1 WASF2 WDFY4 WDR38 WNT11 WNT4 WSB1 WWC1 YWHAG YWHAZ ZBTB7C ZC3H4 ZFHX3 ZFP36 ZKSCAN1 ZMAT4 ZMIZ1 ZMYND8 ZNF3 ZNF335 ZNF574 ZNF710 ZNF775 ZNRF1 ZP1 ZP3
